Gene lists read by software from the paper's tables and supplementary files (Rummagene). Names were converted to human gene symbols, whatever the organism studied; row order is not kept.

Genes (1723): AAR2 ABCA12 ABCC2 ABHD1 ABHD12 ABHD12B ABHD13 ABHD16B ABHD3 ABI2 ABI3 ABITRAM ACAD9 ACAN ACE2 ACER2 ACMSD ACO1 ACP4 ACSBG2 ACSS1 ACSS2 ACSS3 ACTC1 ACTR3B ADAM19 ADAMTS20 ADAMTS3 ADAMTS6 ADAMTSL1 ADAT3 ADCK1 ADCY2 ADGRD1 ADGRF4 ADGRF5 ADGRG3 ADGRG6 ADGRL2 ADGRL3 ADGRV1 ADHFE1 ADM ADPRH AFG3L2 AGA AGPAT2 AGXT2 AHR AIFM3 AIG1 AK4 AK5 AKAP11 AKAP6 AKNAD1 AKTIP ALCAM ALDH1A1 ALDH3B1 ALDH3B2 ALG12 ALG3 ALKBH3 ALOX5 ALOX5AP ALPG ALPK1 ALPK2 ALPL ALPP AMFR AMMECR1 AMOT AMZ1 ANAPC16 ANGPT2 ANK2 ANK3 ANKDD1B ANKMY1 ANKRD23 ANKRD34B ANKRD36C ANKRD50 ANKRD65 ANO1 ANO10 ANO2 ANO3 ANTXR2 ANXA1 ANXA4 ANXA8 AOC1 AP2A1 AP4S1 AP5B1 AP5S1 APMAP APOA2 APOB APOC3 APOOL AQP3 ARAF ARAP3 AREG ARHGAP22 ARHGAP24 ARHGAP26 ARHGAP4 ARHGAP42 ARHGDIB ARHGEF10L ARHGEF12 ARHGEF28 ARHGEF37 ARHGEF9 ARL17A ARL4A ARL5A ARL6IP5 ARMC10 ARMC5 ARMCX4 ARMCX6 ARSD ARSG ART4 ARTN ARV1 ASGR2 ASS1 ATG4A ATP10B ATP10D ATP13A2 ATP1A4 ATP1B1 ATP2A3 ATP2B1 ATP2C2 ATP6AP1 ATP6AP2 ATP6V0A4 ATP6V1B1 ATP7A ATP8A1 ATP8A2 ATRAID ATXN2 AUP1 B3GALT4 B3GNT3 B4GALT1 B4GALT5 B9D2 BABAM2 BANK1 BASP1 BATF BATF3 BCAP29 BCAP31 BCDIN3D BCL2 BFSP1 BLNK BLOC1S1 BLOC1S4 BMP6 BSN BST1 BTG1 BTK BUD23 BZW2 C10orf95 C11orf68 C11orf71 C11orf96 C12orf56 C15orf61 C16orf54 C1GALT1C1 C1QA C1orf115 C1orf216 C22orf15 C2orf72 C3orf38 C3orf49 C4BPB C4orf33 C6orf89 C9 CA12 CA2 CABLES1 CABP7 CACNA2D3 CADM2 CALHM4 CALR CALU CAMK2D CAMK2G CAP2 CAPN6 CAPN8 CARD16 CASP4 CASP5 CASQ1 CATSPERB CATSPERG CAVIN3 CBLB CBLN2 CBR3 CCDC149 CCDC18 CCDC183 CCDC33 CCDC54 CCDC69 CCDC71L CCDC80 CCDC81 CCN1 CCN2 CCNJ CCNQ CCSER1 CD109 CD164 CD177 CD200 CD44 CD46 CD52 CD53 CD55 CD58 CD59 CD63 CD69 CD83 CD99L2 CDC42EP1 CDC50A CDC50B CDH2 CDH5 CDK14 CDK7 CDKN2B CDNF CDR2L CDX1 CDX2 CEBPA CELF2 CENPB CEP126 CEP68 CEP85 CERS4 CES4A CETN3 CFAP251 CFAP52 CFTR CGA CGB1 CGB7 CGREF1 CHCHD10 CHI3L2 CHID1 CHODL CHPF CHRM3 CHRM5 CHST15 CHST4 CIAO2A CIRBP CKMT1A CLCN3 CLCN7 CLDN1 CLDN16 CLDN2 CLDN4 CLDN9 CLEC12A CLEC1A CLEC7A CLIC5 CLIP1 CLMB CLN8 CLTB CLTRN CLU CMKLR2 CMTM1 CNNM3 CNPY4 COBLL1 COL17A1 COL1A2 COL28A1 COL3A1 COL4A5 COL5A1 COL5A2 COLQ COMT COMTD1 COQ4 CORIN CORO6 COX8C CPD CPE CPED1 CPLX2 CPM CPS1 CPT2 CPXM1 CRAT CRB2 CRCT1 CREB3L1 CREB3L3 CREB5 CREG1 CRELD2 CREM CRH CRISP3 CRISPLD1 CRTC1 CRYAB CRYBG2 CSF1R CSF3R CSHL1 CSMD1 CSRNP1 CST1 CST2 CST3 CST4 CST6 CST7 CSTA CTAGE1 CTBP1 CTBS CTHRC1 CTPS2 CTRL CTSA CTSD CTSL CTSO CTXND1 CUL2 CXCL11 CXCR5 CYB561 CYB561A3 CYB561D2 CYB5D2 CYBA CYBRD1 CYP11A1 CYP19A1 CYP1A1 CYP20A1 CYP2C18 CYP2C9 CYP2U1 CYP39A1 CYRIA CYSLTR2 CYTH3 D2HGDH DAB2 DACT1 DAW1 DAZAP2 DAZL DCAF4L1 DCAKD DCLK2 DCST2 DDRGK1 DDX28 DDX3Y DEAF1 DEPP1 DEPTOR DGAT2 DGKI DGKZ DHRS13 DHRS9 DIO1 DIO2 DIPK1A DKK2 DLGAP1 DMC1 DMD DMXL2 DNAH7 DNAJA4 DNAJB11 DNAJB12 DNAJB13 DNAJC1 DNAJC15 DNAJC30 DNMT3L DOLK DOLPP1 DPEP2 DPEP2NB DPM3 DPP10 DPP4 DPPA2 DPPA4 DPY19L2 DRC11 DRC7 DRD2 DSC1 DSC3 DSEL DSG1 DSG3 DUOX1 DUOXA1 DUOXA2 DUS2 DUSP10 DUSP28 DUSP6 DUSP9 ECH1 ECM1 EDEM2 EDEM3 EDN1 EFEMP1 EFHB EFNA5 EGFL7 EGFR EGR1 EGR2 EGR4 EHD1 EID3 EIF1AY ELAC1 ELK1 ELL3 ELMO1 ELMOD1 ELOVL2 EMB EMC4 ENDOU ENG ENPP1 ENPP4 ENTPD1 ENTPD3 ENTPD8 ENTREP3 EPC1 EPHA4 EPS8L1 ERG28 ERGIC3 ERLIN1 ERLIN2 ERMAP ERP29 ERP44 ERV3-1 ERVFRD-1 ERVW-1 ESAM ESRRG ETNK1 EVA1A EXD3 EXOC3L1 EXOC6B EXPH5 EXT2 EYA1 EZR F5 FAAH FAAP20 FADS3 FADS6 FAHD1 FAM107B FAM135A FAM13A FAM149A FAM163A FAM171B FAM174A FAM222A FAM234A FAM3A FAM3C FAM43B FAP FAR2 FASLG FBLN1 FBLN2 FBLN5 FBN1 FBN2 FBP1 FBRS FBXW4 FEM1A FER1L5 FEZ1 FGF14 FGFBP2 FGFBP3 FHDC1 FIGN FITM2 FJX1 FKBP10 FKBP2 FLVCR2 FMN1 FNBP1 FNDC10 FNTB FOLR1 FOSB FOXB1 FOXD1 FRAT2 FRMD4B FRMPD3 FRRS1 FRY FSIP1 FSIP2 FUCA2 FURIN FUZ FXN FXYD3 FXYD5 FZD7 G6PC3 GABBR2 GABPB2 GABRR1 GAL3ST1 GALNS GALNT10 GALNT18 GALNT6 GARNL3 GASK1B GATA2 GATAD1 GATD3 GBA1 GBE1 GBGT1 GDA GDF6 GDF9 GDPD1 GDPD5 GGT5 GINM1 GJA1 GJA5 GJB5 GJD3 GLA GLB1L2 GLCCI1 GLDN GLIS1 GLMP GLRB GLRX GLT8D1 GLTP GLTPD2 GLYAT GLYCTK GM2A GNG11 GNGT1 GNS GOLIM4 GPAA1 GPAT3 GPC3 GPC5 GPD2 GPLD1 GPNMB GPR143 GPR157 GPR3 GPR32 GPR37 GPR68 GPRASP2 GPRASP3 GPRC5A GPRC5D GPT GRAMD1C GRAMD2B GRAMD4 GRAP2 GRB14 GRHL2 GRIP1 GRN GSPT2 GSTA3 GSTA4 GSTK1 GSTO2 GTF2IRD2 GTF2IRD2B GTPBP6 GUCY2C GULP1 GXYLT1 H2AC11 H2AC18 H2AC25 H2AC8 H2AJ H2BC17 H2BC21 H2BC26 H3C4 H6PD HACD1 HACD4 HADH HCAR2 HDAC9 HDDC3 HDHD5 HEATR5A HECW2 HERC3 HEXA HEXB HFE HGSNAT HHAT HK2 HKDC1 HM13 HMG20B HMGCS2 HMGN3 HMGN5 HNRNPH2 HOMER3 HOMEZ HOPX HPCA HPCAL1 HPGD HPS6 HPSE HRCT1 HRH1 HSD11B2 HSD17B1 HSD17B4 HSD3B1 HSD3B2 HSPA12B HSPA5 HSPA6 HSPB1 HSPB8 HTRA1 HYAL2 HYAL4 IBA57 ID4 IDS IFI16 IFNGR1 IFT27 IGF2BP3 IGFL3 IGFLR1 IGSF11 IGSF5 IKZF2 IL1RAP IL20RB IL27 IL2RG IL36RN IMMP2L IMPA2 INHA INPP4B INSIG1 INSL4 INTS2 IQCN IRAG1 IRAK4 ISLR ISM2 ITFG1 ITGA1 ITGB3 ITGB8 ITGBL1 ITIH5 ITM2B ITPKC ITPRIPL2 IVD IVL JAGN1 JAM2 JAZF1 JUND KANSL3 KAT2B KATNBL1 KCNE5 KCNG1 KCNH3 KCNJ15 KCNJ2 KCNN4 KCNS3 KCTD1 KCTD10 KCTD13 KCTD14 KCTD17 KDELR2 KDF1 KDM5D KDSR KHK KIAA1210 KIAA1549 KIAA1549L KIAA1671 KICS2 KIF21A KIRREL1 KL KLF2 KLF4 KLHL22 KLHL27 KLHL4 KLHL5 KLRG1 KMO KPTN KRCC1 KRT14 KRT18 KRT78 KRT8 KRT81 KRT86 KRT9 KRTAP5-2 KYNU L3MBTL3 LAD1 LAIR1 LAIR2 LAMA2 LAMA3 LAMB4 LAMP2 LAMTOR1 LAPTM4A LARGE2 LAYN LBP LCOR LDLR LEMD1 LGALS14 LGI2 LGMN LGR4 LILRB3 LIMK1 LIPT2 LMAN2 LMAN2L LMBRD1 LMO7 LNPEP LNX1 LONRF2 LPAR1 LPIN1 LRATD1 LRG1 LRIG3 LRP11 LRP5 LRP8 LRPAP1 LRRC46 LRRC69 LRTM3 LTBP2 LTBR LURAP1 LURAP1L LVRN LXN LY6G6C LYPD3 M1AP MAB21L3 MAB21L4 MACIR MADCAM1 MAGEB2 MAGED1 MAGT1 MAL MALSU1 MAMDC2 MAN1A1 MAN1C1 MANBA MANF MANSC1 MAP3K13 MAP6 MAP7D3 MAPK10 MARCKS MAT2A MBLAC1 MBLAC2 MBNL1 MCFD2 MCOLN1 MCRIP2 ME1 MECOM MEGF6 MEGF9 MELTF MEPE MESD MET METTL27 MFAP2 MFAP5 MFSD1 MFSD12 MFSD2A MFSD2B MFSD6 MGAT4C MGAT5 MGST1 MGST2 MICALL2 MICU3 MID1IP1 MIEF2 MIGA1 MISO1 MISP3 MITF MKNK2 MLLT6 MLXIPL MMAB MMP12 MMP19 MMUT MORC4 MOXD1 MPDU1 MPO MRAP2 MRNIP MROH8 MS4A15 MSL3 MSMO1 MSRB2 MSRB3 MT1X MT4 MTARC2 MTHFD1L MTHFS MTLN MTM1 MTMR10 MTMR4 MTNR1B MTRES1 MTSS1 MTUS1 MUC15 MUC19 MUCL1 MUL1 MVK MX1 MYADM MYCN MYDGF MYH15 MYLIP MYLK MYO16 MYO18B MYO1A MYO1H MYOCD MYORG NAA11 NAA80 NAALAD2 NAALADL2 NACC2 NAGLU NALCN NANOS2 NAP1L5 NAPEPLD NAV3 NAXE NBEA NCAM1 NCAM2 NCCRP1 NCEH1 NCMAP NCOA5 NCSTN NDUFAF2 NDUFB11 NEB NECTIN1 NECTIN3 NEK1 NEK7 NENF NEU1 NEURL1 NEURL1B NEXN NFKBIZ NHLRC1 NID2 NKAIN1 NKIRAS1 NKPD1 NLGN1 NLGN4X NLRP10 NME7 NMNAT1 NMRK1 NOSIP NPFFR2 NPIPB2 NPPB NR3C2 NRCAM NREP NT5DC3 NT5E NTN1 NTN4 NTNG1 NUCB2 NUDT16L1 NUDT18 NUDT19 NUDT8 NUDT9 NUS1 OAF OBSL1 ODAD4 ODAM ODAPH OGDH OLFML3 OMG OPN3 OR2B6 OR2F1 OR2W3 OR56A3 OR6B1 OR8G5 ORAI1 ORMDL1 ORMDL2 OSBP2 OSGIN1 OSMR OSR2 OSTM1 OTOGL OTUD3 OVCH2 OVGP1 P2RY2 P2RY6 P3H2 P4HTM PAAF1 PABIR1 PAFAH2 PAGE4 PAK3 PANK1 PAPPA PAPSS2 PAQR5 PAQR7 PARM1 PARP16 PCBD2 PCDH1 PCDH11X PCDH12 PCDH17 PCDH7 PCDHGA10 PCDHGA11 PCDHGB4 PCDHGC3 PCF11 PCLO PCP2 PCP4 PCP4L1 PCSK1N PCSK6 PCTP PDE6H PDGFC PDGFRB PDGFRL PDIA3 PDK2 PDZD2 PEAR1 PECAM1 PEDS1 PEG10 PEPD PERP PET117 PEX11G PEX39 PEX6 PGAM2 PGAP3 PGAP6 PGBD4 PGC PGCKA1 PHETA2 PHEX PHF2 PHKG1 PHOSPHO1 PHOX2A PHYHIPL PIGA PIGO PIGP PIGU PIGV PIK3C2G PIR PITPNM2 PIWIL3 PKD2 PKIA PLA2G15 PLA2G2A PLA2G2F PLA2G4A PLA2G4C PLA2G4F PLAC1 PLBD2 PLCB1 PLCXD2 PLK2 PLPP6 PLSCR4 PLTP PMS2 PNCK PNPLA3 PNRC1 POF1B POGLUT1 POGLUT3 PON2 PORCN POSTN PPIB PPIC PPIL6 PPM1A PPM1E PPP1R1C PPP1R3G PPP3CA PRDX4 PRDX6 PRELP PRICKLE1 PRKAG2 PRKAR2B PRKCA PRKCE PRKCZ PRKG1 PRLR PRMT2IP PRMT6 PROB1 PROCR PRR14L PRR7 PRR9 PRRG1 PRRG2 PRSS21 PRSS23 PRSS27 PRSS41 PRSS8 PSCA PSD4 PSEN2 PSG2 PSG3 PSG4 PSG5 PSG6 PSKH1 PSMD5 PSMG4 PTCHD4 PTGFRN PTGR1 PTMA PTPN21 PTPN22 PTPRD PTPRR PTPRZ1 PTRHD1 PURB PWWP3B PYCARD PYGM QTMAN R3HDM2 RAB11FIP5 RAB15 RABEP2 RAI14 RALGAPA2 RAMP1 RANGRF RAP1GAP RAPH1 RASAL1 RASAL2 RASSF5 RAVER2 RBBP6 RBKS RBM24 RBMS1 RCN1 RDH11 RDH14 RDH16 REEP5 RELL1 RELL2 REP15 REPS2 RETREG1 RETSAT RGCC RGL2 RHBDD3 RHOBTB1 RHOBTB3 RHOD RHOV RIMS2 RIPK2 RMDN3 RND3 RNF103-CHMP3 RNF11 RNF128 RNF139 RNF146 RNF157 RNF170 RNF212B RNF223 RNF44 RNLS RORC RPN2 RPS4Y1 RRAGD RS1 RTN4 RUNX2 RUSF1 RXYLT1 S100A7 S100P SAA2 SACK1F SAMD10 SAMD14 SAMTOR SATL1 SCAMP4 SCAND1 SCAP SCARA5 SCARB2 SCD5 SCEL SCIN SCN3B SCX SDC1 SDC3 SDCBP SDF2 SDHAF4 SEC62 SECISBP2L SEMA3B SEMA3C SEMA3E SEMA5A SERINC3 SERP2 SERPINB2 SERPINB5 SERPINB7 SERPINB8 SERPINE1 SERPINE2 SERPINH1 SERPINI1 SESN3 SESTD1 SFXN4 SGCE SGK2 SGMS2 SGPP2 SGSH SGSM1 SH3GLB2 SH3KBP1 SH3TC2 SH3YL1 SHISA2 SIGIRR SIGMAR1 SIL1 SIX3 SLAMF7 SLC11A2 SLC12A3 SLC12A8 SLC14A1 SLC15A2 SLC16A11 SLC16A12 SLC16A5 SLC16A7 SLC17A4 SLC18B1 SLC19A3 SLC1A2 SLC22A11 SLC22A23 SLC22A4 SLC22A5 SLC23A1 SLC23A2 SLC24A2 SLC25A35 SLC25A45 SLC26A2 SLC26A4 SLC27A4 SLC28A2 SLC29A3 SLC2A11 SLC2A13 SLC2A5 SLC2A8 SLC30A2 SLC33A2 SLC35F5 SLC35F6 SLC35H1 SLC38A10 SLC38A11 SLC38A6 SLC38A7 SLC39A1 SLC39A4 SLC39A8 SLC41A2 SLC44A1 SLC44A5 SLC48A1 SLC49A4 SLC4A4 SLC52A1 SLC52A3 SLC5A11 SLC5A2 SLC5A6 SLC61A1 SLC66A1 SLC6A15 SLC6A19 SLC6A20 SLC6A8 SLC6A9 SLC7A1 SLC7A10 SLC7A11 SLC7A5 SLC8A1 SLC8A3 SLC8B1 SLC9A1 SLC9A2 SLCO4C1 SLITRK1 SLN SLPI SMAD7 SMIM14 SMIM29 SMIM30 SMIM43 SMPD1 SMPD2 SMPDL3B SNAI1 SNAI2 SNAP91 SNTB1 SNX21 SNX22 SNX29 SNX5 SOCS2 SOD3 SORBS1 SORCS2 SOS2 SOWAHD SOX9 SPARC SPART SPATA22 SPATA24 SPATA7 SPCS1 SPCS3 SPDYC SPEF2 SPESP1 SPINT2 SPIRE1 SPN SPPL2A SPR SPRR2D SPRY2 SPSB4 SPTA1 SPTLC3 SQSTM1 SRCIN1 SRI SRPX SRXN1 SSR4 ST3GAL1 ST3GAL4 ST3GAL6 ST7 ST7L ST8SIA4 STAC3 STAM STARD10 STAT4 STBD1 STEAP4 STN1 STOM STON1 STPG3 STRA6 STX11 STX1B STXBP1 SUMF1 SUMF2 SURF1 SV2A SVEP1 SYCP3 SYN1 SYNGR1 SYNGR2 SYNJ2 SYPL2 SYS1 SYT1 SYT8 TAB3 TAC3 TACR3 TADA1 TAFA2 TAX1BP1 TBC1D1 TBC1D25 TBC1D30 TBL2 TCAF1 TCEA2 TCEAL1 TCEAL7 TCHH TCHHL1 TCTA TECR TENM1 TENM2 TENT5B TEX261 TEX264 TFPI TFPI2 TGFB1 TGFB2 TGFBR3 TGFBR3L THBS1 THEM5 THNSL1 THSD4 THSD7A THTPA TIGD1 TIGD2 TIMP1 TIMP3 TIPE1 TIPE3 TLCD1 TLCD2 TLCD5 TLL2 TLR4 TLR5 TM9SF3 TMBIM6 TMC3 TMED10 TMED3 TMED9 TMEM106A TMEM106B TMEM115 TMEM117 TMEM123 TMEM129 TMEM130 TMEM131L TMEM134 TMEM158 TMEM170B TMEM179B TMEM18 TMEM185A TMEM187 TMEM192 TMEM200A TMEM208 TMEM213 TMEM214 TMEM242 TMEM254 TMEM259 TMEM38B TMEM40 TMEM44 TMEM45B TMEM54 TMEM70 TMEM74B TMEM79 TMEM80 TMEM9B TMPRSS11E TMTC1 TMTC2 TMX4 TNFSF12 TNNC1 TNNT2 TNR TOGARAM2 TOM1 TOM1L2 TOR2A TP53TG5 TP63 TPP1 TRAPPC14 TRAPPC6A TREM1 TREML2 TRIM29 TRIM58 TRIM63 TRIM73 TRIOBP TRMT2B TRPV6 TSC22D1 TSKS TSPAN10 TSPAN12 TSPAN13 TSPAN3 TSPAN8 TSPAN9 TSPYL4 TSTD1 TTC32 TTC39A TTLL11 TTPA TTR TTYH1 TUB TUBA4A TULP1 TUSC1 TUSC3 TXNDC11 TXNDC12 TXNDC2 TXNRD1 TYRO3 TYSND1 UBALD2 UBE2A UBE3B UBXN8 UFSP1 ULK1 UNC13C UNC13D UPK1A UPK1B UPK2 UPK3B UQCC4 UQCRQ URGCP URM1 USF2 USP27X USP40 USP46 UTY UXT VAMP2 VAV3 VCAN VCF2 VGLL3 VILL VIPR1 VIT VNN2 VPS16 VSIG10 VSIR VTCN1 VTN VWCE VWDE WDR13 WDR37 WDR53 WDR64 WDR72 WFS1 WIPI1 WNT3 WNT5B WNT7A WNT9B WWC1 XBP1 XIAP XK XKRX XRCC4 YIF1A YIPF3 YY2 ZBED6 ZBTB22 ZBTB7C ZC3H11B ZC3H12B ZCWPW1 ZDHHC1 ZDHHC12 ZDHHC14 ZDHHC16 ZDHHC20 ZDHHC9 ZFAT ZFY ZG16 ZG16B ZHX2 ZNF117 ZNF140 ZNF208 ZNF26 ZNF414 ZNF468 ZNF488 ZNF506 ZNF518A ZNF570 ZNF608 ZNF609 ZNF614 ZNF624 ZNF626 ZNF676 ZNF711 ZNF76 ZNF783 ZNF891 ZNF93 ZP3 ZSCAN10 ZSCAN18
Column: pnas.2310502121.sd01.xlsx-DEGs_in_GATA3_KD_TSCs-DEGs_in_GATA3_KD_Human_TSC_vs_Control_Human_TSC

Genes (2227): A2M AAMDC AARSD1 ABCA1 ABCA2 ABCA3 ABCC5 ABCG1 ABCG4 ABHD17C ABLIM3 ACADM ACBD7 ACD ACKR4 ACOT4 ACSL1 ACSL5 ACTN2 ACTR1B ACVRL1 ADA ADAM11 ADAM12 ADAM23 ADAM28 ADAMTS13 ADAMTS17 ADAMTS4 ADAMTS9 ADAMTSL3 ADAP1 ADAR ADCY10 ADCY3 ADD3 ADGRA2 ADGRB2 ADGRE2 ADGRG2 ADGRG5 ADORA1 ADRA2A ADRA2B ADRA2C ADRB1 AEBP1 AFAP1 AFAP1L1 AFAP1L2 AFG2A AFMID AGAP2 AGPAT4 AHNAK2 AHRR AIDA AJAP1 AK7 AKAP5 AKAP7 AKIP1 AKNA ALDH1A3 ALDH3A2 ALDOA ALDOC ALK ALKBH2 ALKBH6 ALOX15B ALX1 ALX3 AMN1 ANG ANGPT4 ANGPTL6 ANK1 ANKK1 ANKLE1 ANKRD1 ANKRD33 ANKRD36 ANKRD36B ANKRD37 ANKRD61 ANKS1B ANP32E ANPEP AP1S3 APAF1 APBA2 APBB1 APCDD1 APLF APOBEC3B APOBEC3C APOBEC3D APOBEC3F APOBEC3G APOBEC3H APOD APOE APOL1 APOL2 APOL3 APOL4 APOL6 ARFGEF3 ARHGAP11A ARHGAP19 ARHGAP28 ARHGAP29 ARHGAP30 ARHGAP31 ARHGAP40 ARHGEF10 ARHGEF19 ARHGEF4 ARHGEF40 ARID5A ARL13B ARL6 ARNT2 ARRB1 ARRB2 ARRDC2 ARRDC3 ARSI ART5 ARVCF ASAP2 ASB1 ASB2 ASGR1 ASIC1 ASPNAT ASRGL1 ASXL3 ATAD5 ATAT1 ATF2 ATF7IP2 ATOH8 ATP10A ATP11B ATP12A ATP23 ATP8B2 ATP8B3 ATP8B4 ATXN1 AURKA AURKB AURKC AZIN2 B3GALNT2 B4GALNT3 B4GALNT4 BACE2 BACH2 BAG2 BAHCC1 BARD1 BARX2 BATF2 BBS12 BBS5 BCAR3 BCAS4 BCAT1 BCL6 BCOR BDH2 BDKRB1 BDKRB2 BDNF BID BIRC3 BIRC5 BIRC7 BLM BLOC1S5 BMP4 BMP8B BNC1 BNIP3 BNIP5 BNIPL BOC BRCA1 BRIP1 BRSK1 BRSK2 BSCL2 BST2 BTN2A2 BTN3A1 BTN3A2 BTNL9 BUB1 BUB1B C10orf105 C10orf90 C11orf16 C11orf65 C12orf75 C14orf132 C15orf62 C16orf86 C16orf95 C17orf100 C18orf54 C1QL1 C1QL4 C20orf144 C20orf96 C2orf92 C3 C4orf46 C5orf34 C5orf63 C6orf163 C8orf88 CA11 CA13 CACNA1F CACNA1G CACNA1H CACNB1 CACNB3 CALCB CALN1 CAMK1 CAND2 CAPG CAPN5 CARD10 CARD11 CARD6 CARMIL2 CASP1 CASP6 CASP7 CASP8AP2 CASTOR1 CASZ1 CAVIN1 CBLC CBR1 CBR4 CBS CBX8 CCDC110 CCDC112 CCDC146 CCDC150 CCDC187 CCDC191 CCDC27 CCDC3 CCDC40 CCDC57 CCDC74A CCDC74B CCDC8 CCDC88A CCDC88B CCDC88C CCKBR CCL22 CCNA2 CCNB1IP1 CCNB2 CCND1 CCND2 CCND3 CCNE1 CCNG2 CCNI2 CCNJL CCNO CCNYL1 CCR10 CD19 CD24 CD302 CD37 CD40 CD6 CD7 CD70 CD74 CDC20 CDC25A CDC25B CDC25C CDC42EP5 CDC45 CDC6 CDCA2 CDCA3 CDCA5 CDCA7 CDCA8 CDH4 CDHR3 CDIP1 CDK1 CDK11A CDK18 CDK5R2 CDKL1 CDKN1B CDKN2A CDKN3 CDON CDT1 CEACAM20 CELF5 CELSR3 CEMIP CENPE CENPF CENPH CENPI CENPK CENPM CENPO CENPVL3 CENPW CEP120 CEP128 CEP15 CEP170 CEP19 CEP55 CEP57L1 CEP70 CERK CFAP184 CFAP20DC CFAP300 CFAP36 CFAP44 CFAP45 CFAP97 CFAP99 CFL2 CGAS CGN CHAF1B CHAT CHD7 CHDH CHEK2 CHIC1 CHMP4A CHRNA3 CHRNA5 CHST10 CHST2 CHST6 CHST7 CHTF18 CIB1 CIBAR1 CIMAP1B CIP2A CIT CKAP2L CKB CKS1B CKS2 CLCA2 CLCN2 CLCNKB CLDN15 CLDN19 CLDN3 CLIC6 CLIP3 CLK1 CLK4 CLSPN CLSTN2 CMBL CMPK2 CMTM3 CNN2 CNN3 CNP CNTNAP2 CNTNAP4 CNTROB COBL COL15A1 COL16A1 COL27A1 COL5A3 COL6A1 COL6A2 COL6A3 COL9A3 COLEC11 COQ10A CORO1A CORO2B COX16 COX5B COXFA4L3 CPA2 CPA4 CPAP CPLX1 CPZ CRACR2A CRYBA2 CRYZ CSAG1 CSAG2 CSF1 CSNK1G3 CSPG4 CSRP2 CTAG2 CTDSPL CTNNBIP1 CTSE CTXN1 CX3CL1 CXCL12 CXCR2 CYB5A CYGB CYLD CYP24A1 CYP26A1 CYP27C1 CYP2J2 CYP3A5 CYS1 DAAM2 DACT3 DAGLA DBF4B DBH DBNDD1 DBNDD2 DCBLD2 DCDC2 DCK DCTPP1 DDAH1 DDAH2 DDB2 DDIAS DDO DDX11 DDX47 DDX60 DDX60L DEF6 DEGS2 DEK DEMA1 DENND2C DEPDC1 DEPDC7 DERL3 DES DGKD DGKE DHDH DHRS11 DHRS2 DHRS3 DHX58 DIRAS1 DISC1 DLC1 DLG3 DLGAP2 DLGAP5 DLL1 DLL4 DLX5 DLX6 DMKN DNAAF3 DNAH5 DNAH8 DNAJB5 DNALI1 DNER DNMBP DNMT1 DNPEP DOCK3 DOK1 DOK4 DOK7 DPF3 DPYSL2 DQX1 DRC10 DRC12 DRC2 DRC4 DRC5 DRP2 DSCC1 DTL DTX3L DUSP22 DUSP23 DYNC2H1 DYNC2I1 DYRK1B DZANK1 DZIP1 E2F1 E2F2 E2F3 E2F7 E2F8 EBF2 EBLN2 ECE1 ECI2 ECT2 EED EEF1E1 EEF2K EEPD1 EFCAB7 EFEMP2 EFHC1 EFNA3 EFNB1 EFNB3 EGFL8 EGLN3 EHD2 EHHADH EIF2B3 EIF4A1 EIF4E3 EIF5A2 ELK3 EMILIN3 EML6 ENO2 ENTPD2 ENTREP2 EPB41L2 EPHA2 EPHA8 EPHB3 EPHB6 EPHX4 EPM2A EPO EPSTI1 ERCC6L ERO1B ERRFI1 ESCO2 ESD ESPL1 ESPNL ESRRB ETFB ETNK2 ETS1 ETV7 EVPL EXO1 EXTL3 EZH2 EZHIP F2R F7 FABP3 FABP7 FAHD2B FAM111A FAM111B FAM131C FAM156A FAM162A FAM167A FAM169A FAM171A2 FAM219B FAM227A FAM229A FAM3B FAM50B FAM9C FANCB FANCC FANCF FANCI FAR1 FAS FAT2 FAXC FAXDC2 FBLIM1 FBLN7 FBN3 FBP2 FBXL16 FBXL2 FBXO17 FBXO2 FBXO25 FBXO27 FBXO41 FBXO44 FBXO6 FCGRT FCHO1 FEM1B FGF11 FGF12 FGF2 FGFR1 FGFRL1 FGGY FHIP1B FHIT FHL1 FIGNL1 FIGNL2 FILIP1L FKBP1B FKBP5 FLG FLI1 FLNB FLT1 FLT4 FMNL2 FMO5 FNDC4 FNIP2 FOSL2 FOXA1 FOXA3 FOXC1 FOXC2 FOXD2 FOXI3 FOXL2NB FOXM1 FOXO1 FOXP1 FRAS1 FREM1 FRMD5 FRMPD1 FRS3 FRYL FRZB FSCN1 FSD1 FSD1L FSTL3 FTCD FUT1 FUT4 FUT6 FXR1 FYB2 FYCO1 FZD2 FZD5 FZD9 G0S2 GABBR1 GABRA3 GABRE GABRP GABRQ GAL3ST4 GALNT14 GALR2 GAMT GAPDH GARIN1B GAS1 GAS6 GATA4 GATA5 GATA6 GBP1 GBP3 GBP4 GBX2 GCA GCH1 GCNT1 GDAP1 GDF11 GDPD3 GEMIN2 GFAP GFI1 GINS1 GINS2 GINS4 GIPC2 GIPR GJB2 GJC1 GK GKAP1 GLI3 GLT8D2 GLUD2 GMFB GMNN GMPR GNA13 GNB3 GNB4 GNB5 GNG10 GNG4 GNG7 GOLGA6L9 GPAT2 GPATCH2L GPC2 GPD1L GPER1 GPM6B GPR132 GPR137C GPR146 GPR156 GPR161 GPR27 GPR4 GPR63 GPSM1 GPSM3 GREB1 GREB1L GRID2IP GRK5 GRM4 GRPEL2 GSAP GSDMB GSTM2 GTPBP3 GTSE1 GTSF1 GUCA1B GUCY2D GUCY2F GVQW3 GXYLT2 GYG2 H2BC11 H3C10 HAND1 HAPLN3 HASPIN HAUS1 HAUS6 HCAR1 HCN4 HDAC11 HDGFL3 HELLS HELZ2 HEPHL1 HERC5 HERC6 HES4 HES6 HES7 HEYL HHEX HIC2 HIF3A HIP1 HIPK2 HIVEP3 HJURP HLA-B HLA-DQB1 HLA-DRB1 HLA-F HMCN2 HMGA1 HMGA2 HMGB2 HOXA1 HOXB3 HOXB4 HOXB6 HOXC6 HOXC9 HPN HPRT1 HROB HS3ST3A1 HS3ST3B1 HSD11B1 HSD17B6 HSD17B8 HSH2D HSPA12A HSPG2 HTRA4 HVCN1 HYKK ICAM1 ICAM4 ICAM5 ICOSLG ID1 ID2 ID3 IER3 IER5L IFFO1 IFI27 IFI27L2 IFI35 IFI44 IFI44L IFIH1 IFIT1 IFIT1B IFIT2 IFIT3 IFIT5 IFITM1 IFITM2 IFITM3 IFNL1 IFNL2 IFNL3 IFNLR1 IFT172 IFT22 IFT25 IFT38 IFT56 IFT70A IFT80 IFTAP IGF2 IGF2BP1 IGFBP6 IGFL1 IGSF1 IGSF22 IKZF3 IL10RA IL15 IL15RA IL17C IL17RB IL17REL IL1A IL1RN IL20RA IL21R IL23A IL27RA IL32 IL6 ILDR1 IMPDH1 INAVA INHBB INPP5J IP6K3 IPO8 IQGAP3 IRF2 IRF4 IRF6 IRF7 IRF8 IRF9 IRX2 IRX4 ISG15 ISG20 ISL2 ISOC2 ITGA2 ITGA2B ITGA9 ITGAE ITGB3BP ITLN1 ITLN2 ITPKA ITPKB ITPR3 ITPRIPL1 IZUMO1 JAG2 JAK3 JAM3 JDP2 JMJD7 JPH3 KANK3 KANSL2 KATNAL1 KBTBD11 KBTBD6 KBTBD8 KCNAB2 KCNC4 KCND3 KCNF1 KCNH2 KCNJ11 KCNJ5 KCNJ8 KCNK12 KCNK4 KCNN1 KCNN3 KCNQ4 KCNS1 KCNT1 KCNV1 KCTD15 KCTD19 KDM1A KDM4D KDM5B KDM7A KHDRBS3 KIAA0753 KIAA1217 KIAA1328 KIAA1958 KIF11 KIF12 KIF13B KIF14 KIF15 KIF18A KIF18B KIF20B KIF21B KIF23 KIF24 KIF26B KIF2C KIF4A KIF5A KIF5C KIF7 KIFBP KIFC1 KITLG KLC3 KLF11 KLF9 KLHDC7A KLHDC8B KLHL17 KLHL23 KLK7 KLK8 KLLN KLRD1 KNL1 KNTC1 KPNA5 KREMEN2 KRT15 KRT16 KRT17 KRT24 KRT3 KRT80 KRTAP1-5 L3MBTL1 LACC1 LAMA1 LAMA4 LAMP3 LAP3 LAPTM5 LARP6 LASP1 LCMT1 LCNL1 LDHA LEP LGALS1 LGALS3 LGALS3BP LGALSL LHFPL2 LHFPL6 LHX2 LIF LIMCH1 LIMD2 LIME1 LIN28A LIN7C LIN9 LINGO1 LIPE LITAF LLGL1 LMF1 LMNB1 LMNB2 LMNTD2 LMO2 LMO4 LMTK1 LMTK3 LMX1B LNP1 LPAR3 LPAR5 LPP LRFN4 LRP1 LRP2 LRP3 LRRC15 LRRC20 LRRC3 LRRC32 LRRC49 LRRC56 LRRC8C LRRC8E LRRCC1 LRRN4 LRTM1 LSM5 LSP1 LTA LTB LTBP4 LTK LY6D LY6G5B LY6K LY6L LYG1 LYPD5 LYPD6 LYSMD4 LZTFL1 MAD2L1 MAD2L2 MADD MAGEA10 MAGEA11 MAGEA12 MAGEA2 MAGEA3 MAGEA4 MAGEA6 MAGEA9 MAGEA9B MAGI3 MAL2 MAMSTR MANEAL MAOA MAP10 MAP1B MAP1LC3B2 MAP2K1 MAP3K5 MAP4K4 MAPDA MAPK12 MAPK15 MAPKAPK3 MAPKBP1 MAPRE2 MAPT MARCKSL1 MAST1 MAST3 MASTL MAT1A MATR3 MB MBOAT2 MBP MCAM MCF2L MCM10 MCM3 MCOLN2 MCOLN3 MCTP2 MDC1 MDFI MDFIC MED12L MEIS1 MEIS3 MELK MEOX1 MERTK MEST METRN METTL17 MEX3A MEX3B MFHAS1 MFNG MGAT3 MGMT MICB MIS18A MKRN2OS MLF1 MLKL MMEL1 MMP11 MMP17 MMP2 MMRN2 MMS22L MN1 MND1 MNS1 MNX1 MOCS1 MORN4 MOSPD3 MOV10 MPP3 MPZL2 MPZL3 MR1 MRAP MRGPRX1 MRLN MRPL16 MRPL38 MSI1 MSLN MSN MST1R MSX1 MT-ND4 MT1G MT1H MTBP MTMR9 MUC16 MUC2 MUC3A MUC4 MUC6 MVB12B MX2 MXI1 MXRA5 MYBL2 MYBPC2 MYEF2 MYEOV MYH11 MYH14 MYL4 MYL9 MYO10 MYO1B MYO5C MYO7A MYOZ1 MYSM1 MYZAP NAB1 NAB2 NABP1 NAPSA NARF NAT14 NBL1 NCAPD2 NCAPG NCAPG2 NCAPH NCF2 NCS1 NDE1 NDN NDRG1 NDRG4 NDUFA13 NECAB1 NEDD1 NEFH NEFL NEIL2 NEIL3 NEK2 NEK6 NEMP1 NEO1 NES NEU3 NEURL3 NFATC4 NFE2L3 NFIX NFKBID NFKBIE NGEF NGF NGFR NHERF2 NIBAN1 NIPA1 NKD1 NKD2 NKX6-1 NLGN2 NLRC5 NLRP1 NLRP6 NME4 NMNAT2 NMRK2 NNAT NNT NOCT NOD1 NOD2 NOG NOL4L NOP2 NOS2 NOSTRIN NOTCH3 NPAS2 NPHP1 NPHP4 NPM2 NPNT NPR1 NPR2 NPTX1 NR1D1 NR1H3 NR4A2 NR6A1 NRARP NRGN NRIP3 NRP1 NRP2 NRTN NSD2 NSMCE3 NSMF NSUN7 NT5DC2 NTHL1 NUAK1 NUDT1 NUDT11 NUDT12 NUDT6 NUDT7 NUF2 NUMBL NUP62CL NUSAP1 NUTM2A NXPH3 NYAP1 NYNRIN OAS1 OAS2 OAS3 OASL OBI1 OBSCN OGFR OIP5 OLAH OLFML2A OPTN OR1F1 OR2A4 ORAI2 ORC1 ORC6 OSBPL10 OSBPL1A OSBPL3 OSBPL5 OTOG OTUB2 OTULINL OTX1 P4HA1 PABPC1L PACSIN1 PADI1 PADI2 PAFAH1B3 PAIP2B PAK6 PALLD PAN2 PAOX PAPLN PAQR4 PAQR6 PAQR8 PARD3B PARD6A PARP10 PARP11 PARP12 PARP14 PARP8 PARP9 PARVB PASD1 PATL2 PATZ1 PAX4 PAX9 PBK PBX3 PBX4 PCBP4 PCGF5 PCOLCE PCSK5 PDE2A PDE3B PDE4A PDE5A PDE8A PDGFRA PDIA2 PDK3 PDLIM1 PDLIM3 PDLIM4 PDXP PECR PEG3 PER3 PERM1 PFKFB3 PFKP PGGHG PGLYRP4 PGM1 PGM2L1 PGPEP1L PHACTR1 PHF1 PHF11 PHF13 PHF6 PHLDA1 PHLDB3 PHTF1 PHYH PIAS2 PICALM PIF1 PIGM PIGZ PIK3CB PIK3R5 PILRB PIMREG PIP4K2A PIP4P2 PITPNC1 PITPNM3 PITX2 PIWIL4 PKDCC PKMYT1 PKN3 PLA2G7 PLA2R1 PLAAT2 PLAAT4 PLAC8 PLAU PLAUR PLCB2 PLCD1 PLCE1 PLCH1 PLCH2 PLCXD3 PLEKHA2 PLEKHB1 PLEKHG1 PLEKHG4 PLEKHG5 PLEKHH2 PLEKHH3 PLEKHO1 PLIN4 PLIN5 PLK1 PLK4 PLPP2 PLS1 PLSCR1 PLXDC1 PMCH PML PNMA2 PNMA5 PNMA6E PNMA8B PNP PNPT1 PODXL POLD1 POLE2 POLG2 POLK POLQ POLR3G POMGNT2 POPDC1 POTEE POU4F1 PPARGC1B PPFIA4 PPL PPM1J PPM1K PPM1L PPM1M PPP1R14A PPP1R14C PPP1R18 PPP1R3F PPP2R5A PRAME PRCD PREX1 PRICKLE3 PRKAA2 PRKACB PRKCI PRKD2 PRKX PROM1 PROM2 PRR11 PRR36 PRRT2 PRRT4 PRRX2 PRTG PRTN3 PRXL2B PRXL2C PSIP1 PSMA2 PSMB9 PSMC3IP PSME1 PSME2 PSRC1 PSTPIP1 PTCH1 PTCH2 PTGDS PTGER3 PTGR3 PTK7 PTMS PTPDC1 PTPN13 PTPRS PTTG1 PWP2 PXN PYGO1 PZP QSER1 QTRT2 R3HDM1 RAB13 RAB19 RAB26 RAB29 RAB38 RAB3A RAB40B RABL3 RACGAP1 RAD51 RAD51AP1 RAD51C RAG1 RALBP1 RALGAPA1 RALGPS2 RARRES2 RASA3 RASD1 RASD2 RASEF RASGEF1A RASGEF1C RASGRP2 RASGRP3 RASL11A RASSF4 RASSF8 RBFOX3 RBM11 RBM20 RBM43 RBP7 RBPMS2 RCBTB1 RCN3 RCOR2 REC8 RECK REEP2 RFC3 RFLNA RFLNB RFTN1 RFX5 RFXAP RGL1 RGS12 RGS16 RGS19 RGS9 RHBG RHCE RHEBL1 RHOBTB2 RIC3 RIGI RIMKLA RIMS3 RIPPLY3 RMND1 RNASE1 RND1 RND2 RNF112 RNF122 RNF125 RNF130 RNF138 RNF213 RNF32 RNF43 RNF8 ROBO1 ROR2 RPA1 RPF1 RPGRIP1L RPH3AL RPL39L RPS27L RPS6KA1 RPS6KL1 RRAS RRM2 RRM2B RSKR RSPO4 RSRP1 RTKN2 RTL5 RTN4RL2 RTP4 RUBCNL RUFY3 RUMY2 RUMY3 RUMY4 RUNDC3B RYR1 S100A13 S100A14 S100A16 S100A3 S100A4 S100Z S1PR1 SACK1A SACK1D SACS SALL2 SALL4 SAMD12 SAMD9 SAMD9L SAMHD1 SANBR SAPCD2 SARDH SARNP SASS6 SAT2 SATB1 SATB2 SAXO4 SAXO6 SBK1 SBSN SCAMP5 SCARF2 SCCPDH SCN5A SCN8A SCNN1G SCRN1 SCUBE1 SCUBE3 SDCBP2 SDHAF3 SDK1 SDK2 SDR42E1 SEC14L2 SEC14L4 SECTM1 SELENBP1 SELENOM SEMA3F SEMA3G SEMA4B SEMA4D SEMA6C SEMA6D SEPTIN1 SEPTIN10 SEPTIN11 SEPTIN4 SERPINB6 SERPINB9 SETBP1 SETD4 SETDB2 SEZ6L2 SFMBT2 SFN SFXN3 SGK3 SGO1 SGO2 SGSM3 SGTB SH2B3 SH2D2A SH2D3A SH3BGRL3 SH3GL3 SH3RF2 SHANK1 SHANK3 SHC2 SHCBP1 SHF SHFL SHISA8 SHPK SIAH1 SIK1 SIK2 SIM2 SINHCAF SIPA1 SIRPB2 SIRT4 SIX1 SIX4 SKA1 SKA3 SKIDA1 SLC10A4 SLC12A5 SLC12A7 SLC13A4 SLC15A3 SLC16A6 SLC16A8 SLC16A9 SLC17A7 SLC19A1 SLC1A1 SLC22A15 SLC22A17 SLC22A31 SLC25A18 SLC25A19 SLC25A24 SLC25A29 SLC25A4 SLC26A1 SLC27A1 SLC27A2 SLC28A3 SLC29A4 SLC2A10 SLC2A14 SLC2A6 SLC30A4 SLC34A2 SLC36A2 SLC36A4 SLC38A4 SLC41A1 SLC45A1 SLC46A3 SLC4A7 SLC5A5 SLC60A1 SLC6A12 SLC6A16 SLC6A3 SLCO4A1 SLFN12 SLFN5 SLIT1 SMAD6 SMAD9 SMARCA1 SMARCA2 SMIM10L2B SMIM3 SMIM9 SMOC1 SMOC2 SMPD3 SMTN SMTNL1 SMTNL2 SNAI3 SNAPC1 SNCB SNPH SNTA1 SNTB2 SNX25 SNX7 SOBP SOCS3 SOHLH2 SORBS2 SORD SOWAHA SOX12 SOX14 SOX15 SOX4 SOX8 SP100 SP110 SP140 SP140L SP4 SP8 SPA17 SPACA6 SPAG5 SPAG6 SPATA31H1 SPATC1L SPC25 SPEG SPINDOC SPMIP8 SPNS2 SPOCD1 SPON2 SPRED1 SPRY1 SPTB SQOR SRD5A1 SRGAP1 SRGAP2B SRGAP2C SRGAP3 SRPK3 SRSF12 SSBP2 SSBP3 SSBP4 SSUH2 SSX2IP ST3GAL5 ST6GAL1 STAG3 STAP2 STARD3NL STARD8 STAT1 STAT2 STAT5A STEAP3 STIL STK33 STK36 STMN1 STOX1 STOX2 STX1A STX2 SULT1A1 SULT2B1 SUSD3 SVIL SYBU SYK SYN3 SYNE3 SYNE4 SYNGAP1 SYNJ2BP SYNPO2L SYT5 SYTL1 SYTL4 TACC1 TACC3 TAF1A TAF1L TAGAP TAMALIN TBC1D16 TBCE TBCEL TBX1 TCF15 TCF19 TCF3 TCF7 TCTN2 TDRD5 TDRD7 TEAD2 TEAD4 TEC TEK TENT5C TEP1 TESMIN TET1 TEX14 TEX15 TEX35 TFF1 TFF2 TGFA TGIF2 TH THAP10 THRA THSD1 THYN1 TICRR TIE1 TIPIN TK1 TKTL1 TLDC2 TLE2 TLE6 TLN2 TLR3 TLX3 TM6SF1 TMC6 TMC8 TMCC2 TMCC3 TMED8 TMEFF1 TMEM139 TMEM151B TMEM171 TMEM178A TMEM178B TMEM191B TMEM218 TMEM243 TMEM255B TMEM59L TMEM86B TMEM88 TMEM92 TMEM98 TMIGD2 TMOD2 TMPRSS3 TMSB10 TMSB15B TMSB4X TMT1A TMTC4 TNC TNFAIP2 TNFRSF10B TNFRSF14 TNFRSF25 TNFRSF8 TNFRSF9 TNFSF10 TNFSF9 TNIK TNK1 TNNI3 TNNT1 TNNT3 TOMM7 TONSL TOP2A TP53I11 TP73 TPPP TPRN TPX2 TRAF5 TRAIP TRANK1 TRERF1 TRIM14 TRIM21 TRIM22 TRIM32 TRIM38 TRIM47 TRIM5 TRIM60 TRIM65 TRIM69 TRIM7 TRIM71 TRIM9 TRIML1 TRIP10 TRIP13 TRNP1 TRO TROAP TRPC1 TRPM2 TRPM6 TRPV2 TSACC TSC22D3 TSEN2 TSHZ1 TSPAN2 TSPAN33 TSPEAR TSPO TSSK2 TSSK3 TSSK4 TSSK6 TTBK2 TTC23L TTC39B TTF2 TTK TUBB TUBB2B TUBB4A TUBE1 TUBG2 TWF2 TWIST2 TWNK TYMP TYMS U2AF1 UAP1L1 UBA7 UBASH3B UBE2C UBE2L6 UBE2QL1 UBE2T UBXN7 UCN2 UNC45B UNC5A UNC5B UNC5CL UNC93A USH1C USHBP1 USP13 USP18 USP28 USP31 USP35 USP49 USP51 UTS2 VAMP1 VANGL1 VANGL2 VAV1 VAX2 VEGFA VGF VIPR2 VMA21 VOPP1 VSIG1 VSIG10L VSTM5 VWF WASF3 WDHD1 WDR19 WDR27 WDR35 WDR41 WDR48 WDR54 WDR76 WEE1 WFDC2 WHRN WNT1 WNT10A WNT11 WRAP53 WSCD1 WTIP XAF1 XAGE3 XIRP1 YBX2 YEATS2 YJEFN3 YPEL2 YPEL4 YWHAH ZBED3 ZBTB18 ZBTB26 ZBTB8A ZC3HAV1 ZC4H2 ZCCHC18 ZCCHC24 ZCCHC4 ZDHHC11 ZDHHC2 ZDHHC23 ZFAND4 ZFP14 ZFP28 ZFP3 ZFP30 ZFP41 ZFP42 ZFP62 ZFP69 ZFP69B ZFP82 ZFR2 ZFTA ZFYVE28 ZGRF1 ZKSCAN4 ZKSCAN7 ZKSCAN8 ZMYM1 ZMYND8 ZNF107 ZNF112 ZNF124 ZNF133 ZNF175 ZNF180 ZNF189 ZNF19 ZNF205 ZNF219 ZNF221 ZNF222 ZNF225 ZNF229 ZNF23 ZNF232 ZNF239 ZNF250 ZNF264 ZNF266 ZNF267 ZNF273 ZNF275 ZNF280B ZNF296 ZNF3 ZNF30 ZNF300 ZNF302 ZNF319 ZNF32 ZNF324B ZNF331 ZNF333 ZNF334 ZNF34 ZNF343 ZNF35 ZNF354B ZNF354C ZNF366 ZNF382 ZNF391 ZNF396 ZNF417 ZNF423 ZNF43 ZNF433 ZNF439 ZNF44 ZNF441 ZNF449 ZNF469 ZNF470 ZNF473 ZNF48 ZNF483 ZNF484 ZNF485 ZNF486 ZNF490 ZNF492 ZNF496 ZNF501 ZNF502 ZNF503 ZNF512 ZNF514 ZNF516 ZNF519 ZNF550 ZNF555 ZNF556 ZNF558 ZNF560 ZNF562 ZNF573 ZNF578 ZNF579 ZNF583 ZNF584 ZNF585A ZNF586 ZNF594 ZNF599 ZNF611 ZNF620 ZNF629 ZNF665 ZNF669 ZNF670 ZNF671 ZNF674 ZNF675 ZNF678 ZNF684 ZNF689 ZNF692 ZNF695 ZNF696 ZNF699 ZNF707 ZNF714 ZNF717 ZNF724 ZNF728 ZNF730 ZNF74 ZNF764 ZNF771 ZNF775 ZNF776 ZNF780A ZNF780B ZNF792 ZNF808 ZNF835 ZNF836 ZNF846 ZNF879 ZNF90 ZSCAN23 ZSCAN30 ZWINT
Column: pnas.2310502121.sd01.xlsx-DEGs_in_GATA3_KD_TSCs-Unnamed_3

Paper: PMC10895349 (part 2 of 4)
